Paper: PMC8600871
Source: Rummagene, which extracts columns of genes from supplementary tables. Genes are given as human symbols even where the study used another organism, and not in the table's order.

Column: 12864_2021_8137_MOESM4_ESM.xlsx-A_Our_RNA-seq-Supplementary_Table_S2A_DEGs_of_human_PDAC_and_adjacent_non-tumor_tissues_in_our_RNA-seq_data
Caption: PDAC specimens, three non-tumor adjacent tissues, and three pancreatic tissues from normal individuals. Approximately **2**  Additional file 4: Supplementary Table S2. DEGs of human PDAC and adjacent non-tumor tissues identified using our RNA-seq data (2A), as well as the GSE15471 and GSE16515 (2B), and GSE28735 (2C) data sets. DEGs, differentially-expressed genes; RNA-seq, RNA sequencing
Genes (1291): SCNN1A, FERMT1, ARHGAP26, SLC7A7, TRMO, NDUFC1, S100A11, PTPN4, CREB1, RPS18, KLF13, C19orf33, SACK1A, MID1IP1, TOP2A, SEMA7A, ADGRG1, PSMD9, PHYHD1, PSD3, NACC2, ABCC3, UBE2R2, METTL25, ADH1A, ECT2, ABHD14B, MED31, SEC61B, SNAPIN, SERINC5, HYKK, GALNT10, ZNF18, VSIG1, RNF130, ANKRD2, ALCAM, DCBLD2, SLC6A6, SALL4, TNS4, CHST11, LSM3, BOD1, IL20RB, TMEM11, MPI, STIL, TM4SF1, BLMH, GCC2, FXYD1, FOXO4, PARS2, RPL34, FICD, ADGRF1, COCH, RNASEH2C, PTPRU, CXXC5, PRADC1, FAM91A1, TSPAN5, COL10A1, PPEF1, AOX1, RPL27, F2R, USP2, ISLR2, AP3M2, DERL2, MISP, SULF1, CLOCK, STK4, JAM2, RASEF, FN3KRP, PPFIBP1, GATA2, RAMAC, MGAT4B, FAM3A, BHLHE40, AKR7A2, DDO, BRD2, TXNL1, EIF2S2, LAMC2, NBPF9, ADHFE1, PRR29, RHPN2, ZCCHC10, LGI2, IKBKB, FAM50B, HSCB, HMGCS1, MAP4K4, ASF1B, ZNF827, LRRC43, TCAP, NOP14, IFIT3, F2RL1, TNFSF13, MSMO1, HNF4G, SDHAF1, SNAP29, UBAC1, ARL14, ANXA2, NDUFAF8, TSGA10, ILF3, IDNK, UQCRFS1, TAMM41, MKI67, CGRRF1, TMEM200B, TRIM13, ZBTB18, SDK1, SIPA1L1, FAM89A, IMP3, INTS15, SCNN1B, MTMR3, MAL, NME4, RPS19BP1, ZNF251, POLE4, PARP12, PLAAT2, BORA, CABP1, GALNT18, ORC6, ENO1, RBP7, MRPL33, MUC16, VSIG2, ENDOG, KLF15, NDUFA7, SSU72, MUC3A, ANO1, COPS3, F11R, GDPD2, UTP11, HS3ST1, CAMTA1, UFC1, PAAF1, RHCE, RICTOR, SLC16A5, HELZ, CPAMD8, DHRS12, ATP10B, EPS8L3, UBE2C, HACL1, OAS1, POU2F3, CRYBG2, MORN2, TTC39B, SF3B5, IGL, USE1, CREG2, SPRYD3, PKMYT1, RWDD1, SHROOM3, FOXO3, C19orf12, PARK7, FABP6, MMP7, UBE2T, ADM5, CD44, MUC13, BTBD6, CLDN1, NUCB2, TRAK1, NCAPG, LSMEM1, PARD6B, AGRN, RAET1L, RND2, WDR53, EMC4, KRT19, BCAS1, C2CD3, COPRS, HELZ2, CXCL1, DPH5, TBP, GTF2F1, ZNF691, NECTIN4, JTB, XDH, RSAD1, LDHB, MIMS2, MCUR1, ACSL5, KGD4, SPAG17, GEMIN8, IFI27, NUP88, JPT1, ZFYVE26, RNF207, IFI44L, ITGAE, ADPRM, MRPL40, XKR8, EIF2AK4, SMIM26, SRC, PTPN12, DTL, SEMA3C, EIF3D, RAD51C, SIN3B, GCSH, SAMM50, MED7, KATNA1, OXER1, MED11, LIAS, SLPI, NKTR, MCM4, FRMD5, FBRS, POP7, MRPL20, ING2, CBY1, MRPL10, PTK6, CDC42EP4, NDUFB1, CCDC9B, ARHGAP27, SOX15, BAG1, HAGH, TPGS2, RSKR, PRXL2A, MIEN1, UGT1A10, RRS1, PCBD1, PTBP3, SPAG1, NSD2, UHMK1, EPHX2, CCND1, HPS6, TCEAL3, USP46, NMUR1, PLEK2, SERTM1, ANXA3, TMEM220, OSBPL7, MOAP1, KLK8, CFD, GGTA1, NBEAL2, AKAP19, KCNIP3, SETMAR, ARAP2, PMM1, FGD6, CDH1, SPATS2, C15orf61, MRPS21, ZNF22, PITX1, ZG16B, PPP2R3C, TMEM14B, LAMB3, SEMA4D, SLC25A18, SPATS2L, LRRN1, BFSP1, CD2AP, KCNN4, PLS1, SOD3, GSTM5, ALS2CL, COQ10A, CHCHD4, SH3BP2, ZNF491, TEAD2, CATSPER3, CORO2A, TBC1D32, PMEPA1, IGF2BP3, KRT222, TFCP2L1, EPB41L4A, TBC1D5, VIPR2, SULT1A1, PIR, DYNLRB2, GNG11, CYP2S1, ATXN2L, SLC52A3, DDX11, AK5, SLC11A1, MRPL43, MSLN, H1-0, SFXN3, DUSP22, CDC26, ADAM8, PKNOX2, SLC6A16, PDXP, CCDC152, ABHD17C, SULT1B1, CCNB2, TMEM256, FKRP, DEAF1, SLC11A2, CENPL, PDLIM2, MARCKSL1, ECE2, SIVA1, ATL2, SDR16C5, RSAD2, SPACA4, ZSCAN5A, DHRS7B, UQCRB, DDX28, EPHX4, PIGZ, TXNDC12, PELI3, CYP19A1, SOBP, NOL7, RPS26, TMEM203, MPV17L2, TMEM92, KCNK15, CASP9, ADAR, LGALS9, OXSM, MOB3C, DOLK, SGCA, PACS1, MIA2, TMC7, PLXNA1, PAX8, TMT1A, PJVK, PHLDB1, SFN, TNFSF11, RDH14, PID1, CRADD, VILL, LIPH, FLVCR1, SLC2A1, XAF1, SMG1, DDR1, NFU1, NDUFAF2, HOXC10, HERC4, NTM, PDCD5, ADRA2C, UBXN8, FAM171A1, ZNF841, PARD6A, NUMB, NRP2, TVP23A, ELP5, ZC3H10, PLPP7, PLEKHA6, OLFM1, THAP11, AGR2, EEIG1, CEP135, FXR2, DTNA, RAB11FIP1, GFRA1, FLVCR2, GABARAPL2, TNFRSF10B, PPP1R12C, TMPRSS3, NPAS2, SGK3, FITM2, NDUFB8, MTLN, MTF2, DLG5, SYNC, CKMT2, S100A16, COMMD3, BCL2L1, SKIL, HOOK3, MVP, DMAC1, COMMD6, TMEM258, CHCHD2, BAD, CXCL14, FBXO25, CFAP36, CEACAM5, NCOR2, ZNF287, EHBP1L1, ZNF749, RAD18, ELF3, ZNF853, BAIAP2L1, MTDH, EMC6, TMEM182, CYB5D2, VIRMA, THAP3, TUSC1, GTF2IRD2B, RBFA, GTF2H5, CERS4, CYP3A5, PTPRH, NGLY1, IFT43, DENND10, RIPK3, NQO1, TYW3, ZWINT, NMU, PSMB1, RBPMS, INPPL1, FXYD3, HRC, CCDC86, MAL2, EZR, HKDC1, TNRC18, H2AJ, NATD1, TMEM60, LRP3, CDH3, C1orf115, PEX26, TRIM34, ELOA, SELENOK, TSFM, NDUFB2, RASIP1, BCL9L, ANXA13, AGA, SLC45A3, URGCP, DNAH9, FOXQ1, SELENBP1, FTCDNL1, MAP2K6, LYG1, MRPL51, SERPINB5, KLK7, ZBED2, RAPGEF6, KATNAL2, RPL17, PRPH2, DENND4A, HPF1, MYO15B, HEY1, MUC5AC, IMMP1L, CDCP1, MUC5B, TMEM243, GPX2, KANK3, TNFRSF21, LGALS4, BBIP1, ZNF365, TBKBP1, IFT20, MYRIP, PRSS22, AAR2, DPT, CDH17, LPIN1, GJB5, TLR5, ACOX2, GOLM1, TOB2, IGSF9, CYP2C18, CTSF, GDPD5, NRARP, BIRC3, SLC25A13, PLCD1, CDKN2C, ECI2, FKBP8, MST1R, MYOM1, CASK, ECHDC3, SLC37A1, CIBAR1, ABHD2, RUNX1, SDC1, SMC4, LGALS8, RBM45, TMC5, LRRC28, HMGCR, MTERF2, SREK1IP1, VEZT, CLIP4, TRPS1, STRA6, SULT1C2, ATOH8, TRIM29, TSPYL1, AFAP1, KRT80, SLC7A10, KRT17, CNPY2, S100A6, DNM2, PNPLA4, CFDP1, MYORG, SDCBP2, DDX60L, NUPR1, ZMYND12, PRKCI, IFTAP, FBXO17, ATAD2B, ST6GALNAC1, C18orf21, EPOP, U2SURP, LRRC75A, SFXN1, GNA14, SENP3, COX7A2, UBE2D4, UTP6, FAM177B, PDCD2L, IGFL2, HDDC2, EHF, PRIMA1, TNIK, INAFM2, UTP14A, COX6A1, XTBD1, RPP38, GJB2, MCEE, PDIA4, TFF1, BDH2, C2orf76, TMEM150A, LLPH, DOCK5, KNTC1, VKORC1, SCRN2, CDK1, TANC2, NQO2, BHLHE41, PDGFA, TMEM18, CAPRIN2, STK32B, SLC17A9, DMGDH, PKIG, SLC12A7, COL17A1, CRYBB1, TUBG2, CCDC107, GNRH1, MOB2, SUGT1, PCDH19, NME8, METTL23, NEDD4, FCHSD1, CASP8, DCAF17, VPREB3, HPR, RAB13, APOC2, P2RX1, ATP5PF, CWC15, EIF3F, SIDT2, DUSP3, NDUFA2, SPON2, NCOA3, OAS3, ITGA3, POGZ, SH3BGR, C15orf40, RPS25, SACK1E, VWA2, MED15, CAMKK1, RNASE4, CPD, ATF7IP, ADRB1, CRAT, PLA2G4C, COPS9, TNFRSF10A, PCDH7, STAM2, CELSR1, FBLN7, RAB27B, ACYP2, BPTF, DIAPH1, GRK2, WNT10A, RABEPK, ATP5MG, LCN2, ZNF547, B3GNT3, ERO1A, PTPMT1, PGM5, CUEDC2, SIRT3, MRPL58, SLC7A11, OCIAD2, ANG, ZNF582, SMIM8, CTF1, BMAL2, TMEM212, RAD54L, CDADC1, HEBP1, USP27X, SP140L, MYO1E, INTS13, AOC1, MDN1, C17orf67, ADAMTS17, DDAH2, UVSSA, GLRX2, PARN, KRT7, BUB3, CEBPZ, TMEM80, ATP5PO, HELLS, MMP11, CLDN2, PI16, GPER1, CCM2L, RNF217, RADIL, GGCX, ARHGEF39, SYCE1, CLTA, SLC45A4, VLDLR, KRT10, SLC48A1, MAP4, IRAK2, TMOD4, CORT, FGFBP3, GTF3C6, EAF2, VAV2, VEGFB, FGFBP1, MATN3, SEMA3A, SLC12A2, ZNF260, DENND4C, ITIH5, UCK1, PYURF, SAT2, HAX1, CSDC2, LMO7, RHOF, WNT7B, COX14, NOB1, RCC2, RGS22, UQCC4, GRHPR, UQCC5, TCN1, MACC1, FAM120B, SEL1L3, TPSB2, NSA2, KLF5, ZWILCH, IFNLR1, EVA1C, ITGB4, REM2, PPP1R14A, PADI1, FKBP11, LRRC14, ATM, ANAPC11, MRPS26, GIGYF2, RDH5, LPCAT2, FANCD2, FXN, CTSG, CTSD, C1orf216, RIOK2, WDR72, MRPS33, FGF13, INPP5D, DAPK1, MEIOB, CMPK2, NIN, GCKR, B3GAT2, MRPL53, TMCC1, TSR2, GYPC, COX17, CRYL1, THAP8, FBXO27, PKP2, NDUFAF3, DCTN3, MAP7D3, RNF169, TIMM22, LRP4, IQGAP3, TRIM35, FAM161B, MACF1, SLFN13, CHMP6, GKAP1, TXNDC15, SULT1A2, CEACAM6, ASIP, PHF20L1, SLC25A4, SMIM11, ENC1, LY75, PROM2, TGFB2, PKM, XPA, CSF2, SLC25A28, ZMIZ2, UNC119, ELOF1, ATP5MK, VIP, DSG2, CDS1, RFXAP, NKRF, STMN4, NDUFA6, TBL1XR1, SPINK13, LGI4, HDAC5, SOX18, KLK10, TTC9, METTL5, CMTM1, JUP, VTI1B, GJB3, SHH, LMTK1, CAPG, RWDD3, MRPL57, EML4, ZNF83, AQP5, CNOT2, GALC, ELAC1, R3HDM2, NUDT7, EIF1, HAAO, MROH8, NPIPB5, WBP1, TJP1, RGPD5, MR1, CDHR2, MIEF2, TINAG, P3H2, SDC4, ACAT1, JAGN1, GRAMD2B, SLC2A13, RNF213, VIT, LAMA3, NDUFAF4, MRPL36, RPP21, BEAN1, PARP16, PEX39, ZDHHC7, RNF113A, KRT15, DIRAS1, ACBD6, MACO1, ZNF778, RWDD2A, ZNF585A, SNTA1, SMIM12, TRAPPC10, AIF1L, MOCS1, LRRN4CL, ABHD14A, ATF4, DHCR24, MPP2, NOPCHAP1, MRPS7, NXT1, ABCC6, TUBA4A, SEC61G, NDUFC2, TMEM33, C3orf18, PRR5L, ANKRD10, AAMDC, RPL22L1, ZNF430, FAM228B, EEF1AKMT1, WNT5A, TMA7, SRGAP1, RGMA, NENF, PYM1, RUVBL1, GFM1, SIX5, ZNF830, LRRC4B, CLEC3B, CYP2C9, MUCL3, PIN4, RMND1, CAMLG, MLYCD, DLG1, CYP46A1, RPL38, TMEM218, HIKESHI, LEMD1, LNP1, ST6GALNAC6, TMEM186, ABCA10, GCNT3, DENND3, EIF2AK2, MNMIP1, PHLDA2, CORO6, AP1S3, HMOX2, PLEKHN1, HAVCR1, ANKRD54, MRM3, DPM3, HOPX, PANX2, ZNF117, IGBP1, TRAF6, ABHD3, PHYH, CMSS1, POF1B, PUS3, PRELID3A, NAV1, GSTM3, SGPP2, MED9, PITHD1, PERP, STAT6, KLHL24, TRIAP1, NEK6, WDFY1, SQLE, NR1I2, TNFSF12, PDGFC, NFAT5, ATP5PD, RHOU, PPP1R1A, MRPS14, NSMCE4A, RWDD2B, POLR2F, PIGP, PFDN4, NMRK1, RPL36AL, UXT, RXYLT1, ZNF511, ERC1, GPRC5A, NKAIN4, PTBP1, POLR3H, TSPAN1, CENPK, MYRF, ZNF32, STUB1, GLI1, DORIP1, NDUFAF1, ADAMTS14, KCNJ8, SCEL, LSM10, WDR5, NDUFA8, DIP2B, POLN, ARL3, GEN1, EPM2A, FCHO2, TXNL4A, RPL23A, ZBED11, CIMIP2B, TIMM9, ACACB, CST6, CHST7, CPT2, NFIB, NPR1, AMN, TMPRSS4, CCDC28A, TRNAU1AP, IGFBP5, MSRB1, PCDH1, CAVIN2, NRG2, KRT16, SVBP, EGLN3, TOMM7, TCF7L2, ZNF428, CHST10, TOMM5, AHNAK2, CCN5, DEXI, C5orf58, PYGM, NDUFV3, RAI2, NDUFA1, PLCD3, ARFGEF2, TACSTD2, PLK1, POMGNT2, PTPRR, MYEOV, MRPS11, CARD11, NDNF, GBP3, ASPRV1, CTTN, SYNGR1, CCT6B, POLR2L, FAM162A, ITGB8, JRK, DNALI1, ALKBH2, RASL11A, KANK1, AIP, KTI12, OASL, MAF1, NCEH1, CD80, MRPS31, TMEM107, OLR1, LYRM4, CEBPD, MPG, SS18L2, RNASE1, BRD7, GRK4, FANCD2OS, P2RY2, TLR3, PHF23, C1orf122, PCLAF, LYRM1, RRAS2, YARS2, ZSWIM7, TSTD3P, VCF2, RTL8A, RPL24, POMC, FAM162B, LAD1, NPY1R, GPATCH2, FARP2, SLC4A11, GJB4, COA6, ADAM28, EBF1, ZNF609, CLEC14A, MT1M, NREP, PLAAT5, ASMTL, STAT2, GATA3, FMN1, NKAPL, RHBDF2, BOLA3, RTRAF, SLC25A20, RTKN2, FLNB, SPAG7, MLPH, CFLAR, S100P, GAR1, CFAP184, NPC1, INPP4B, PARP14, ZNF532, GLTP, NKAP, CAPN8, UFSP2, STRIP2, SLC66A2, SURF6, LMO3, PEBP4, NPLOC4, HDAC1, CHCHD1, STYK1, USP6NL, EPHA2, ZNF503, SAYSD1, GALNT5, CAPN1, HPD, PIEZO2, IGF2R, CTDSPL2, TOMM6, TNFSF18, COX6C, ERN2, POLR1E, ARHGEF25, ETNK2, TCF15, PTGER3, MPRIP, TOR4A, ELOVL1, MT3, CARS1, ZNF440, ITGA2, C22orf39, RHBDL2, EHMT1, CUTC, IL17D, ZNHIT3, MAD2L1BP, NPTX1, CRLF1, PRDX4, TTLL11, GPR87, S100A14, IGFBP3, INSYN1, CCDC149, PSMB6, GPC3, TBC1D3C, PFDN5, SRGAP2, LYRM9, LSM2, ZNF467, CEP55

Column: 12864_2021_8137_MOESM4_ESM.xlsx-C_GSE28735-Unnamed_1
Genes (1394): ABCA12, SFN, HLA-B, SNRPN, GPHA2, SEC23A, SLC16A4, CFL1, GPX8, PTK7, ALDH1A1, PELI2, RALA, HSPA4L, LPCAT2, MMP14, DHRS9, PRR5L, MLPH, CD55, ENC1, BMAL2, TOP2A, ZNF737, LGALS2, TNFRSF10A, ARPC2, TMEM45B, FAT1, EFNA1, GRP, SDK1, HEPH, ANXA3, HADH, SEMA3C, CENPI, ARL14, PAIP2B, LONRF2, CACNB2, MMP12, PLAAT3, LMO4, PHYHD1, USP54, LAMA3, S100A14, PI3, BICD1, CLTB, PLPP4, AQP1, PBLD, SEC11C, H1-3, LPAR3, PLCB3, TRAK1, CORO1C, GPD2, MYH9, MYRIP, TMC7, PLBD1, E2F7, ACP5, ALB, P4HA1, CTRL, TAP1, LBH, ALOX5, CD82, ARL4C, KLF11, BCL11A, ZDHHC7, KCNJ8, IL4R, COL1A1, BZW1, TRIM59, NEURL1, TUBB, A2ML1, PPP1R3B, MSMO1, STK38L, L3MBTL4, PIAS3, ATXN7, NDE1, CD58, KRT6A, CNKSR3, NSUN6, ENO2, SLC24A2, SKAP2, PTTG1IP, IFI6, MYB, DNASE1, FAM149A, PXDN, FGD6, PAK3, SCAMP5, SLC1A2, RIOK3, F2RL1, ITGB1, IGFBP5, F11, NMUR2, MEIS1, CTTNBP2, IFRD1, MXRA5, SLC9A2, PTTG1, VCL, P2RX1, FNDC1, PPFIBP1, RASAL2, KRT19, GAMT, BNIP3, SCG3, TMED6, TLCD4, TINAGL1, EZR, TNFAIP6, DPEP1, CKAP2, CLSPN, TOP6BL, KIF18A, BHLHE40, HSPG2, CLPS, DCDC2, TWF2, ELOVL1, CDH13, H2AC21, SPRR1A, MISP, SLC7A2, WDHD1, PPP1R1A, SRGAP2, MMP9, NRXN1, IL2RA, FANCD2, FIGN, ADAMTS2, C1orf116, XRCC4, MARCO, STK38, ELOVL2, IFI27, KIF23, FAM3D, C5, SPRR1B, TENT5C, KCNS3, CELA3B, P3H2, ITPR3, MICOS10-NBL1, STK33, ZNF711, MTERF2, PRKCI, CST2, PRKAR2B, UNC79, BRIP1, PLS3, EDNRB, AKAP7, AEBP1, F2R, RACGAP1, MYC, RAB23, PACRG, TRIO, GREM1, KIF26B, MIF, FKBP11, COMP, PLA2G12A, TPST2, SLC6A6, TPI1, CTSD, RAB25, DLK1, PDE3A, TRIM16, NOSTRIN, COL3A1, JUP, RAB31, HHEX, PDZK1, NEUROD1, ZDHHC3, TIFA, CD36, AP2B1, OLFML2B, FBXL2, HMGB2, CXCL16, FGF10, DPT, CXXC4, ZNF33B, PDE5A, LAD1, F5, ANXA8, B3GNT3, CLDN18, LTBP1, CASTOR2, CCN4, CERS6, LMO3, MGLL, PLOD2, MYEOV, SLC6A14, ADH1A, CACHD1, ABCG1, ENDOD1, ABLIM3, ITIH5, H2AC18, HPN, SATB1, HLA-F, CERS4, CHAD, KLK10, PLEKHA2, SLC41A1, DENND4A, ADAMTS6, BTG2, ATP2A3, PBX1, IGF2BP3, DIRAS3, TMEM220, RNASE1, SLC4A10, RAI14, ASB9, VILL, ANO1, EDIL3, CMTM8, HMCN1, H3C14, LGALS1, SGPP2, EPSTI1, MUC4, KCNJ3, RNF212, PCLO, INSIG1, SHCBP1, ISM1, SH3KBP1, F10, NFIA, RCN3, PNLIPRP2, B3GALT5, BMP4, KRT6B, POGLUT2, FIBIN, CHGA, TNFSF4, PAPPA2, KYNU, CEACAM6, CSGALNACT2, BEX1, MT1F, LRRC8A, PYGB, SPX, SLC25A27, OR4D5, ST14, MFSD2A, ERBB4, HTATIP2, PRRX1, H3C2, H4C11, TMEM87B, ANKLE2, IRAG2, EMP3, DKK3, SLC30A2, AMIGO2, RXRG, COL4A2, PLAAT5, RASD1, SPDL1, APLP2, FYB2, SLC26A9, NET1, C5orf46, CLTRN, ASPHD2, ELAC1, SEMA7A, PAK1, DDX60L, JPT1, PLAUR, STAT1, MXD1, TMEM131L, PLAC8, PPARG, KCTD16, TFF1, TGM2, TGFB1, ACTB, CGNL1, LAMB3, NUF2, COL1A2, INTS6, GBP4, KCNJ16, PRSS3, RBPJL, ZNFX1, ZG16B, CCL13, ALOX5AP, GOLM1, SEMA6D, KIF13B, SYBU, SLC44A4, TMEM54, SFRP5, MAL2, SCNN1A, ITGA6, CACNB3, TCEAL2, GBP3, NFE2L3, MAN1A1, FOXP2, NMU, COL4A1, KNL1, TRIB2, SLCO4A1, SLC19A2, CHN2, SULT1B1, SLC38A3, HDHD2, ABCC8, TM4SF1, S100A16, NEK2, UBE2T, PPP2R2C, SAMD9, VSNL1, CHRM3, MROH6, EIF6, SMC4, RELN, FANCI, PDLIM7, TTLL7, CALU, AOPEP, MFGE8, TMEFF1, TRHDE, PDGFC, DTL, NR5A2, SKIL, FLT3, PTPRN2, SLC16A3, SLC16A7, PGAP1, PRR11, ITGB6, PAX6, PARP14, MMP13, PRDX1, ANXA2, RGS2, SERINC2, POF1B, GSDMB, KCND2, H1-2, REEP1, CTRB2, PTGES, BUB1B, ANGPT2, GALNT5, QSOX1, SST, FLNA, ERO1B, FAM171A1, TXN, TSPAN7, FAM184A, KLF15, FAR2, CENPK, TRIP13, COL5A1, TF, TUBA4A, GP2, SPINT2, SPRY4, RAD51AP1, CTNND2, NTRK2, USP2, FRMD5, ADAM8, PCSK1, LPP, TUBA1C, LGALS3BP, SLC25A12, NFIB, GCAT, OR8D4, KRT17, SLC35F2, SCGN, PTPN14, MET, CTRC, LIPH, PPEF1, PCDH9, HPGD, CAST, ENO1, BEX5, TMEM63C, SORBS2, CORIN, PGK1, GCOM1, GALE, SLC25A24, H2BC14, IL18, MTUS2, ARHGAP24, MCOLN3, STX6, B4GALT5, MSN, CLK4, ARHGAP1, RAB26, CLIP4, PSMB8, FITM1, ZNF189, ACVR1C, SNTG2, GRB10, GSS, PLOD3, CLDN4, KDM5B, SCEL, CAPG, LEF1, NPC1, PMAIP1, GCNT3, ASPN, MPZL2, COL17A1, EFNB2, DUSP10, AFAP1, CORO2A, BCAS1, PDE8B, SULT1C2, TRPV6, MYO1E, DPP10, LGALS9, MAP4K4, LNPK, MEAK7, VGLL1, TFAP2A, VEPH1, SERPINA6, TSPAN15, CAP1, CTTNBP2NL, CUZD1, KCNAB1, C1GALT1, PRSS23, FXYD5, H2BC5, COXFA4L3, HK2, AP3M2, ERP27, CD109, CHML, SIDT2, SGK1, GBP2, TNFRSF21, SLC16A10, AXL, DDC, LOXL2, ENTPD3, ACACB, RUNX2, PNLIP, LGALS3, PEX5L, SSR4, ARMC9, SHISAL2B, OLR1, OAS2, CTSE, MAP2, DNAJC12, LEMD1, MCU, SPTLC2, ZNF185, CHEK1, SYCN, SDCBP2, PDCD1LG2, ADAM12, CGAS, LMO7, APLP1, MKNK1, HDAC1, EPHA2, H2BC21, ITGA1, ELOVL6, IGFL2, SAMD9L, WNK1, FUT3, H3C4, IFI44, RHOC, SCUBE3, FBLN5, TCN1, INF2, CRAT, OGN, KLK6, LAYN, TMEM154, IRF6, GABRP, SLC43A1, DZIP1, CARD11, PTPRH, EFNA5, PHGDH, C2CD4B, CTSZ, OR10G4, FN1, PTPRR, H3C11, FGL1, HK1, GFUS, CDH11, PCDHB5, DKK1, BACE1, STIL, GCNT4, TYMS, ALKAL2, IFIT2, TMEM88, SCIN, YEATS2, CAMK2N1, PLS1, CHST11, S100P, NCAM1, ADAM19, PCSK2, DPP6, FREM1, ASPA, PDE3B, KRT7, NIBAN1, FXYD3, LYZ, SLC39A10, GOLGA8A, IFNE, NR3C2, AS3MT, GPR87, SCG5, ETV1, STAT2, HLF, CXCL5, FAP, LYVE1, CTSV, MINDY2, NCEH1, SHROOM3, MVP, DIO2, GSDME, SLC2A1, SRPX2, FOSB, RAP1GAP, ZDBF2, MOCOS, PARM1, SULF2, NCAPG2, TGFA, KIRREL2, ITGA2, GSTA4, KLF5, RBP1, AQP12A, ARHGAP26, CBLN4, PDPN, BST2, MX2, PERP, TBC1D2, ESM1, NREP, ANXA10, SRD5A3, COBLL1, RNF213, PDGFD, MELTF, WDR17, MMP11, CTNNA1, NPY1R, GAN, MUC3B, B4GALT4, RRAS, XAF1, PMEPA1, F8, GREB1L, WNT2, SEC14L2, CGN, PSMB9, PLAAT4, ADHFE1, INPP4B, TPM2, ADCY5, MCM6, SPATS2L, MUC16, KLF7, CTSA, CTSK, TIMP2, CAPRIN2, AHNAK2, SH3PXD2B, CEP55, NRP2, PRLR, KIAA1549L, KIF4A, BUB1, GBP1, HFE, SULF1, LCN2, GPR35, PCLAF, ADGRV1, SV2B, SIM1, PLCB1, GMNN, WDFY1, TAP2, TMSB10, SLC16A12, MUC1, ADAM10, DAPP1, S100A4, POSTN, SACK1A, MYL12B, CYP4V2, MPPED2, FOXM1, CELSR1, AP1S3, F11R, IL20RB, SLFN5, LRRC15, EHF, RHPN2, KCNK1, C1QTNF3, APOL1, SERPINB3, STEAP4, KDELR3, ARL6IP1, C4BPB, GLS2, TMC5, HUNK, TGFBR3, GPSM2, SYT4, TAGLN2, ACADL, SLFN13, CMTM3, LY75-CD302, MSLN, TUSC3, BPNT1, CCDC141, CCL20, DNTTIP1, ANKRD22, HHIP, COL11A1, RHOF, PLCXD3, B2M, ENPP5, ITGB5, HOXB3, KCNJ5, ITGB4, MT1M, HMGCLL1, CA9, SLAIN1, GNA15, FRRS1, SLC39A5, COL6A3, C7, PDK4, ADGRG6, TANC2, AURKA, NTM, NPSR1, ABCA10, TFPI2, RIC3, AOX1, SLPI, APOL2, BPIFB1, TPM4, NUCB2, ZMAT1, RTKN2, BCL2L1, NMI, MFAP2, VIPR2, DCBLD2, INHBA, EGF, FAM47E-STBD1, PM20D1, GPRC5A, KITLG, PIK3IP1, TRIP10, ITGA3, MELK, ALDH3A2, FGF14, EPS8L3, ZNF532, SLC11A1, LUM, CLDN12, PDCD4, LRRN1, NAP1L2, RUMY4, ITGA11, MAT1A, ABCA8, RALB, MARVELD1, GNMT, CTSB, LIMS1, GAD2, TWSG1, CTNNB1, LGR5, EXO1, FKBP10, LPCAT4, CELA3A, L3MBTL3, ACTA2, STAMBPL1, GRN, CAPN2, CPA2, UNC5B, COL12A1, ELK3, PTX3, TNFRSF11B, GKAP1, CLEC5A, CRABP2, MX1, HELLS, ADAM28, EPS8L1, BMPR2, CXCL12, KRT16, AGR2, PAH, NRG4, FGFR1, ADAM9, NRCAM, CIP2A, CDC6, CFAP91, SELENOP, KLKB1, TMPRSS4, TLL1, GFRA1, DPYSL3, PDGFRB, UBA6, MCM4, EPB41L4B, DHCR24, ARHGDIG, CCDC69, FABP3, ERN2, MACC1, DOCK5, S100A10, UBE2C, IL2RG, RRM2, CDK1, PRDM1, OCIAD2, RAPGEFL1, CCNB1, STING1, MUC13, PTGER4, PSEN1, DTX3L, ATRNL1, BANF2, ZNF704, ANOS1, LARP1B, VDR, KLK1, CSTB, ACSL5, ADAP1, ATAD2, DLGAP5, MPP7, AK4, GUCA1C, SDC1, SLC20A1, TAGLN3, CENPF, GSTA1, PARP4, LAMC2, TNS4, ABCA5, AQP8, CEP170, ECHDC3, SP140L, ASPM, FER1L6, PLTP, PHYHIPL, PLIN3, SPON2, PPFIA2, GRPR, CKMT1A, PDIA2, SPATA31G1, INAVA, C6, SLC16A1, NECTIN4, PGAM1, SDC4, MICAL2, TRPS1, PROX1, PPP1R10, PCDHB9, APOBEC2, ACADM, E2F3, REEP3, TBC1D30, ECM1, ENAM, CTHRC1, RGN, OPN3, WFDC2, MTMR11, SH3PXD2A, SLC39A8, RAB3C, ZC2HC1A, TRIM31, IRAK3, PALLD, ADAMTSL3, RAC1, TMT1A, IAPP, CFAP70, A1CF, FRMD6, BAIAP2L1, MGAT4B, IGFBP3, PLOD1, TMEM45A, NDNF, HOMER2, MBOAT2, PADI1, ADAMTS12, ZNF860, COLGALT1, CEACAM5, MUC17, PLA2G1B, GAPDH, CEACAM1, CIRBP, H2BC18, CD80, MT1H, TNXB, ID1, CBS, NEGR1, ARPC1B, PLXNA1, APOLD1, TSPAN8, SYTL2, TMOD1, DYNLT1, PRC1, PRDX4, TMPRSS3, SGIP1, SESTD1, CDA, TIMP1, NT5DC2, HLA-C, GJB2, HSDL2, PLAT, ARHGAP11B, TGFBR1, NCF2, RAB34, PXMP2, NCK1, IGF2BP2, TSPAN5, ELAPOR1, FHL2, ERV3-1, SERPINI1, LDHA, KLK7, LY6E, SLC22A3, MKI67, PDK2, ANPEP, KPNA7, KCNN4, PLXNC1, SLC4A11, PRDM5, KLHL13, ST8SIA3, ATP2C2, NUAK1, PRRG1, KIF11, ACTN1, NCAPG, TNFRSF9, SPOCK1, AHR, SERPINI2, CCNA2, MYEF2, HLA-DQB2, EIF4B, RETREG1, FUT2, RAB3D, HLA-G, EPS8, PLAU, MUCL3, VCAN, SUGCT, SMURF1, LDAF1, EFEMP2, SLC9B2, TRIM29, GALNT4, DCBLD1, GPX2, DTNA, GAS2, SLC44A1, FBXO32, NPR3, COQ8A, MR1, NT5E, CAPN9, CYB5A, ANTXR2, CALHM5, EPHX1, GDAP1, PLK1, GSTA2, PTPRS, CELA2B, IL1RAP, PKM, PNLIPRP1, ASAP2, LAMP5, ADGRF1, UNC80, DEPDC1B, MT1G, STYK1, ANGPTL1, JRKL, AGR3, KIF14, GRHL1, ADH1C, RASA3, CFC1, MALL, VLDLR, ECI2, LIFR, KAT2B, OAS1, SPRR3, FBXW12, DSG2, SLC5A3, SLC6A16, H1-5, BMP1, FLNB, ARHGAP42, TNIK, ERO1A, STRA6, PLEK2, PWWP3B, RHBDL2, CYP3A5, MPV17L, BRSK2, ISLR, MYH14, TPD52L1, BRCA2, MLXIPL, CMTM6, EPHA4, HOXB6, CYP39A1, FCGR3A, PON2, ABAT, ADCY1, ST6GALNAC1, NUDT7, PGM2L1, SOX6, STXBP5L, IFITM1, ATP10A, CALD1, OAS3, MGAT4A, KIF12, SPARC, HSD17B6, BGN, EPHX2, ID3, SMAGP, SQLE, S100A11, H2AC6, DOK4, ERBB2, IL1R2, KRAS, CTTN, DGKH, ACTN4, ITGAM, IFIT3, CLU, IQGAP3, HEPACAM2, PLEC, FERMT1, ZNF429, ALS2CL, TPX2, PABPC4, AGMO, UBASH3B, ADH1B, CCNB2, CDH3, FAM111B, ECT2, CDCP1, MYOF, TTN, CIT, IFI44L, PLA2R1, RTP4, TGFBI, KLB, ANLN, DDX60, LRCH1, GSTP1, CASR, SETBP1, RUNX1, ESRRG, ITGAV, CCDC110, IFITM10, CHST9, CYB5R2, PARP9, XDH, ACSS1, CP, CYYR1, ACAT1, H2BC12, CDH2, SLC30A8, CYP2S1, WNT5A, GPI, OSBPL10, SERPINH1, ATP8A1, MYO3A, TREM1, SEL1L, ANTXR1, CYP2C18, IRAK2, SQOR, OSBPL3, DPY19L1, PELI1, HLA-A, GALNT16, GPC3, TFF2, FXYD2, USP44, CNIH4, KSR1, GC, ACVR1, IRS1, MTMR12, CKS2, RNASET2, CST1, TUFT1, SEMA6A, CPEB3, VSIG1, SALL4, WDR1, APOH, B3GNT5, ENTPD1, COL5A2, CTH, HOXB5, SEMA3A, SLCO1B3, HKDC1, PLEKHB2, N4BP2, SLC7A7, CAPZB, STXBP6, NCAPH, ONECUT1, WASF3, TCEA3, MATN3, TACSTD2, PTPN12, ANKRD50, TSPAN1, SLC17A4, LY75, H4C15, CEMIP, GRB14, FZD3, WNK2, SLC24A3, SACK1B, CEL, MUC15, HAVCR1, THBS2, PTBP3, PLEKHG1, RCN1, GPR155, GATM, CELA2A, JADE1, RPH3AL, PGM2, ALDH6A1, TES, ALDOA, SFTA2, EML5, FABP4, SERPINB5, DGKA, RYR2, CNN2, PPL, NOX4, HILPDA, ALDOC, IKZF2, NQO1, EDNRA, KIF1A, TOB2, STXBP1, RSAD2, COL10A1, EMCN, OASL, GPR137B, CD274, RUVBL1, CDHR2, STAC, B4GALNT3, KIF27, S100A6, EGLN3, SCTR, ABCA1, VSIG2, SDR16C5, CHRDL1, XBP1, PCDH7, CD9, G6PC2, EPB41L5, CLIC1, IL1RN

Column: 12864_2021_8137_MOESM6_ESM.xlsx-A_DEGs_of_Microarray-Unnamed_2
Caption: on two independent Affymetrix microarray platforms. Approximately 82% (795/961) of the upregulated DEGs and **4**  Additional file 6: Supplementary Table S4. Venn diagram of overlapped DEGs in the microarray and RNA-seq platform analyses of PDAC and the top 100 survival OS-related genes of PDAC. (4A) Overlapped DEGs in the microarray platform of PDAC using cutoff criteria of |log2(FC)| > 1 and p < 0.0001. (4B) Overlapped DEGs in our RNA-seq data and three published microarray data. (4C) Top 100 OS-related genes of PDAC. DEGs, differentially-expressed genes; OS, overall survival; PDAC, pancreatic ductal adenocarcinoma; RNA-seq, RNA sequencing
Genes (243): ERO1A, COL17A1, ITGB4, SEC11C, ADAMTS12, RSAD2, TPX2, PDIA2, DLGAP5, OCIAD2, EGLN3, MMP14, AK4, SERPINB5, ALB, CEACAM1, SLC16A4, PDCD4, GCNT3, AP1S3, C5, CTSE, MELK, F11, INPP4B, NOX4, ECT2, INHBA, MATN3, ESM1, CENPF, PLAT, SLPI, HEPH, MET, EPHA4, DKK1, CEMIP, PTPRR, AEBP1, PDK4, FN1, ST6GALNAC1, IL1RAP, ITGB6, PAK3, FAP, COMP, NT5E, ANO1, LIFR, MYOF, SGPP2, EDIL3, SDR16C5, SLC44A4, S100A16, COL12A1, LTBP1, KYNU, SAMD9, GALNT5, NDNF, VSIG1, FGD6, ADAM9, SULF1, SGIP1, CORIN, AOX1, LGALS2, PI3, ADGRF1, TMC5, TFF1, CDH11, ADAMTS6, ABAT, ASPM, CST1, PLEK2, RGN, FBXO32, ELAPOR1, TENT5C, CXCL5, APOL1, ACTA2, OAS1, GJB2, IGFBP3, SFN, MTMR11, RAB31, TSPAN1, TRIM31, FERMT1, BACE1, EDNRA, LMO3, ITGB5, TRIM29, AHNAK2, MMP9, EPHX2, IFI6, LAMC2, MLPH, RUNX2, XAF1, EPHX1, ITGA2, S100A11, PLPP4, TOP2A, SLC43A1, COL5A2, S100A14, H2BC21, IGFL2, KLK6, MCOLN3, SLC2A1, TRIM16, COL1A1, LRRN1, DHRS9, HK2, ITGA3, PDZK1, IL1R2, CEACAM5, OSBPL3, S100A6, LEF1, GAS2, CD109, CORO2A, XDH, NIBAN1, PPARG, SLC22A3, ACADL, MXRA5, CTNND2, ENO2, ANPEP, STYK1, PGM2L1, COL10A1, BTG2, SCEL, CD55, NQO1, THBS2, CDCP1, MMP11, EPB41L4B, CAPG, JPT1, SCNN1A, ESRRG, TMEM45B, ADAM28, SERPINI2, DCBLD2, BGN, EFNA5, CST2, PAIP2B, IFI27, CCL20, KCNK1, PLAC8, HSD17B6, FNDC1, NR5A2, ERO1B, POSTN, PLAU, KRT19, NPR3, ANKRD22, AGR2, ACSL5, TMPRSS4, MBOAT2, TMED6, MUC16, GSTA1, CEACAM6, S100P, LY75, PXDN, PERP, SLC6A14, TRHDE, MALL, RAI14, MAL2, MUCL3, GPRC5A, ANXA8, LGALS1, GPX2, CXCL12, GPR87, LMO7, AMIGO2, VCAN, CLDN18, LAMB3, ANXA10, LOXL2, LAMA3, COL11A1, SYTL2, MICAL2, LIPH, OSBPL10, FXYD3, BAIAP2L1, CDH3, IGF2BP3, LY6E, ANLN, RHBDL2, BCAS1, SLC6A6, PLA2R1, PLAUR, TGFBI, NUCB2, GREM1, EFNB2, PKM, KRT7, BMAL2, ANXA3, ANTXR1, GABRP, MMP12, TGM2

Column: 12864_2021_8137_MOESM6_ESM.xlsx-B_RNA-seq_and_Microarray-Supplementary_Table_S4B_overlapped_DEGs_in_our_RNA-seq_data_and_three_published_microarray_data
Genes (258): XAF1, S100A14, PLS1, SLC6A6, FLNB, LMO3, TANC2, KRT7, PTPRR, EPS8L3, DDX60L, PLXNA1, CENPK, KCNJ8, OAS3, LGALS9, IGFL2, ENO1, XDH, MUCL3, EPHX2, SULT1C2, GALNT5, CCNB2, CELSR1, IFIT3, ITGB4, MATN3, FXYD3, JUP, SLPI, GPR87, MT1M, FRMD5, CTSD, SDK1, SRGAP2, S100A6, SLC7A7, NECTIN4, PKM, CDCP1, ACAT1, EHF, SCEL, VILL, SALL4, OCIAD2, BMAL2, PRDX4, STYK1, ELOVL1, COL17A1, F2R, SLC11A1, PDGFC, MYO1E, TNFRSF21, AOX1, NMU, NCAPG, USP2, LY75, SACK1A, ANXA3, EPHA2, P2RX1, MACC1, LRRN1, ALS2CL, IQGAP3, SMC4, MR1, LPCAT2, EZR, TFF1, PARP14, TOP2A, LAMB3, SDR16C5, MCM4, POF1B, IFI44L, ANO1, VSIG2, TNIK, UBE2T, SQLE, TRAK1, VSIG1, MYEOV, ENC1, ITGA3, S100P, KRT19, CDK1, ZG16B, MMP11, CAPG, LEMD1, ZDHHC7, RHBDL2, MSLN, GPRC5A, TRPS1, ACSL5, TUBA4A, KLF15, UBE2C, CEACAM6, LAD1, RNASE1, HDAC1, OASL, MAP4K4, GCNT3, GOLM1, ST6GALNAC1, SERPINB5, LIPH, PLEK2, LAMA3, ELAC1, MYRIP, IGFBP5, S100A16, BHLHE40, SCNN1A, OAS1, ADAM8, ANXA2, PTPN12, LAMC2, DCBLD2, LMO7, CTTN, RNF213, TNS4, MSMO1, INPP4B, STAT2, TMPRSS4, MLPH, NREP, ITGA2, PMEPA1, MAL2, AHNAK2, CORO2A, WDFY1, FERMT1, COL10A1, STIL, SLFN13, TSPAN5, SEMA3C, NPC1, IFI27, AGR2, PRKCI, FKBP11, TACSTD2, CEP55, TMEM220, SULF1, FANCD2, SP140L, ZNF532, IL20RB, RHPN2, CRAT, CDH3, BAIAP2L1, F11R, NDNF, ADGRF1, IGFBP3, TRIM29, RUVBL1, MVP, SGPP2, SLC4A11, DTNA, DOCK5, CEACAM5, GBP3, MGAT4B, SKIL, VIPR2, OLR1, DHCR24, KLF5, HELLS, GJB2, GPX2, TMT1A, MKI67, KLK10, TSPAN1, BCL2L1, CHST11, MTERF2, AP1S3, ARHGAP26, PCLAF, ERO1A, SLC2A1, NRP2, SLC6A16, LCN2, ECI2, BCAS1, CERS4, PERP, GKAP1, MUC16, KLK7, DTL, IGF2BP3, JPT1, NCEH1, CAPRIN2, ARL14, ADAM28, ADHFE1, NUCB2, CLIP4, SPATS2L, EGLN3, PRR5L, TCN1, PPP1R1A, TNFRSF10A, PPFIBP1, AP3M2, TM4SF1, WNT5A, KCNN4, TMC5, SDC1, ACACB, PLAAT5, PTBP3, SIDT2, PCDH7, SDC4, AFAP1, RSAD2, SFN, TMPRSS3, IRAK2, ECT2, ECHDC3, DSG2, NQO1, RHOF, FGD6, S100A11

Column: 12864_2021_8137_MOESM6_ESM.xlsx-C_Top100_OS-Supplementary_Table_S4C_TOP_100_survival_OS_related_genes_in_PDAC
Genes (52): ZNF821, WNT7A, MYEOV, FAM111B, BTBD17, GNRH2, CYFIP2, F3, ZNF488, VPS26A, ANXA8, ATP6V1G2, ZNF266, PLAAT3, SACK1A, TP53I13, SPRN, MED9, DDX60L, PTK6, S100A16, TMEM74B, CERK, SCAMP5, KCNN4, ANKRD18B, PTCH2, NT5M, USP20, CBX3, KCNC1, NFE2L3, ZNF775, ADGRG6, ZNF18, TES, TLE2, DPH6, SOBP, CD9, SLC26A11, EPS8, NEURL4, NBPF12, MMP28, EFR3B, ZNF580, PPEF2, HERC1, OSGEP, ASF1B, ZNF540

Column: 12864_2021_8137_MOESM6_ESM.xlsx-C_Top100_OS-Unnamed_4
Genes (5): KCNN4, MYEOV, DDX60L, S100A16, SACK1A
